Source: Rummagene, which extracts columns of genes from supplementary tables. Genes are given as human symbols even where the study used another organism, and not in the table's order.

Genes (10): C9, C5, C12orf57, C4A, C3, C2, C7, SUPT20H, PLAC8, C6
Column: biomedicines-13-00697.nxml-Table_3-Unnamed_2

Paper: PMC11940299
